Paper: PMC11920466
Gene lists read by software from the paper's tables and supplementary files (Rummagene). Names were converted to human gene symbols, whatever the organism studied; row order is not kept.

Column: 12672_2025_2142_MOESM1_ESM.xlsx-S2-DRGS
Genes (24): DSTN, DECR1, PDLIM1, INF2, MYH9, ACTN4, RPN1, CD2AP, CAPZB, IQGAP1, NCKAP1, ACTB, NDUFS1, GYS1, NUBPL, LRPPRC, FLNA, MYH10, TLN1, FLNB, SLC7A11, NDUFA11, SLC3A2, MYL6

Column: 12672_2025_2142_MOESM1_ESM.xlsx-S3-disulfidptosis-related_differentially_expressed_genes_DRDEGs
Genes (557): CAVIN2, CHI3L1, GYPC, CCL2, LHFPL6, NXN, MFGE8, CTSL, CD14, PLAU, RFLNB, MEDAG, PPP1R14A, MFAP5, LCP1, THBS2, HLA-DRB5, RBP1, TGFB3, VAMP5, CCN1, LTBP3, CD37, RTL8B, HLA-DQA2, HSPB6, JCAD, CHRDL1, GRP, MFAP4, VIM, TAFA5, IRAG1, BCAM, FCGR3A, DDR2, FBLN1, TYMP, EMILIN1, ARMCX2, PTGDS, DTX3, RAMP3, C5AR1, GPC1, RTL8C, EFEMP1, TFF1, GPR68, TUBA1A, CSF1R, LRP1, COL12A1, JPH2, CPXM1, LRRC32, COL6A1, CCN2, NDN, IL1R1, MSC, CXCL12, EMP3, CSPG4, FSTL3, SCARA3, CACNA1H, DCN, TACR2, CTSF, HSPA12B, KCNE4, C1QA, C4BPA, PDLIM7, CMTM3, LTBP4, CCN4, REG4, COL4A1, CD93, DBN1, MMP14, TYROBP, A4GALT, AKR1B1, SELP, MOXD1, ACP5, MAP1A, CD4, PDLIM3, BOC, BEX4, C7, PBK, OLFM4, COL5A1, COL6A2, SFRP2, ASPN, BGN, PMEPA1, G0S2, TUBB6, MXRA5, NEXN, NRP1, ZEB1, PLPP4, AKAP12, ANTXR1, MYLK, GUCY1A1, PLAT, KIRREL1, GPX7, LCN2, TREM2, SPARC, COL3A1, FHL1, AXL, F13A1, HCST, FSCN1, CAVIN3, CYGB, FAM20C, RCN3, ADAMTS12, RAB3IL1, HLA-DQB2, ISM1, COMP, OSMR, TSPAN4, IGFBP3, COPZ2, SERPING1, PGM5, SHISA4, SPARCL1, CSF1, FZD8, CEACAM7, NOS2, GFPT2, CCL21, CXCL1, CASP5, EHD2, WNT2, CLEC11A, PRRX1, GJA5, RARRES2, ANGPTL2, AGR2, LOX, MRGPRF, MSRB3, SOD3, TPSB2, C1S, CYBRD1, AQP1, COL8A1, PDGFRB, ST6GALNAC1, HK3, SYDE1, LILRB4, CLMP, PPP1R18, PDPN, CCDC80, DUOX2, FLNA, ITGAM, TNS1, CAV1, ADAM8, JAM3, CRIP2, ADAM19, MMP9, FILIP1L, HLA-DOA, HLA-DPB1, RAB34, MYADM, PLEKHA4, LY6E, TSPAN18, FBN1, COL14A1, SPSB1, COL5A2, CPXM2, GLIS2, CLU, HAND2, ITGBL1, TPM2, CST1, CES1, PLXND1, PXDN, SEMA7A, ROR2, CXCL3, RUNX3, PLIN4, SVIL, THY1, EFEMP2, HSD17B14, CYCS, HSPB8, SPP1, MMP2, CLCA1, CTSK, RENBP, GNAI2, ZCCHC24, SERPINE1, MAB21L2, NLGN2, ICAM1, COL1A1, PLTP, HOPX, DACT1, GPNMB, VSIG4, CD53, DUOXA2, ITGA5, DPT, CD163, HSPB7, TIMP3, HLA-DPA1, COL11A1, NIBAN1, FBLN5, NNMT, THBD, TNC, LAPTM5, SYNDIG1, FHL3, GEM, CRYAB, ISLR, ARHGAP23, CALD1, DEPP1, CDH11, ACTG2, SLC40A1, STMN3, APLNR, BASP1, MRC2, RPS3A, RBP4, HAPLN3, LSP1, VIP, RUSC2, TIMP1, GREM1, TRPV2, COL5A3, THBS1, GDPD5, RAMP2, SDC2, MFAP2, IL4I1, ADAM12, EVC, SORBS1, SYNPO, TMEM204, SULT1B1, CCL28, A2M, SEMA6B, CLDN5, WWTR1, RPL9, FABP3, COX7A1, CYBB, NES, SNCG, TAGLN, TMED7, PLXDC2, FGR, CCL18, MYH10, F2R, PLVAP, SSC5D, KLF2, TMEM119, FGFR1, ALDH1A3, GLT8D2, CD248, PLEC, P3H3, LRRC15, BST2, ITGA11, CHST11, DKK3, SLC2A3, PMP22, FAP, HEG1, SERPINF1, CHRDL2, COL4A2, GGT5, MRAP2, HTRA3, SPINK1, SFRP4, COL7A1, MYL9, BMERB1, KCNMB1, NUAK1, PODNL1, PRELP, SPON1, ZNF532, ITGA7, HSPG2, HLA-DQA1, TGM2, LBH, MARCO, SULF1, OR2I1, LOXL1, SPOCK1, C11orf96, PHGR1, POSTN, CALHM2, RFTN1, PREX1, ARHGEF25, KLK10, CNTNAP1, AHNAK2, FLNC, ITGAX, SLAMF8, PDGFB, HOMER3, FBLN2, EVA1B, ADAMTS1, THBS4, TGFB1I1, MAFB, CRISPLD2, MSN, ATP8B2, LTBP2, CBX6, LIMS2, CTSE, CXCL2, PALLD, L1CAM, SPON2, MMP11, PDLIM4, S1PR1, NID2, MGP, VASH1, CTHRC1, KLHDC8B, KRT17, FABP4, FCER1G, ADGRA2, LTBP1, PLN, FERMT2, SRPX2, COL6A3, COL8A2, NID1, LTB, ADA2, DES, MCAM, FXYD6, COL16A1, GPX3, OSCAR, SPINK4, ENG, UNC5B, LOC102723407, CLEC14A, NOTCH3, SLC24A3, COL1A2, ATP2B4, SIRPA, NTM, ARL4C, PIGR, MRAS, UCHL1, MMRN2, LDOC1, TIMP2, PTGIS, PECAM1, PRRX2, DCHS1, RBPMS2, FADS2, PLEKHO2, COL15A1, SULF2, REG1A, FMOD, IGFBP6, APBB1, APOD, CNN1, PODN, AGR3, ACKR1, CALB2, TIE1, GJA4, HCK, OLR1, LGALS1, RAI2, LAMA4, CASQ2, ARHGEF17, GAS1, SLC15A3, FPR3, CLIP3, FIBIN, FERMT3, ADAMTS4, COL10A1, IGFBP5, FN1, ZBTB47, PCOLCE, STAB1, SLIT3, VCAN, ITGB2, SYNM, CHST3, LUM, FNDC1, SCARF2, CYP1B1, ELN, SERPINH1, OLFML2B, AOC3, CILP, LMOD1, TCN1, REG3A, SPHK1, FSTL1, CAVIN1, SYNPO2, SPI1, CCL20, PLEKHO1, TMEM200B, RAB31, ADAMTS2, MEGF6, AEBP1, CERCAM, PTK7, C3AR1, AMOTL1, OBSL1, NPTX2, SYT11, APOC1, C1QC, APOE, RAMP1, COL18A1, IGFBP7, LAMA5, MRC1, VASN, VWF, TLN1, LAYN, EGR2, ANXA6, TNS2, CCL19, FKBP10, NRP2, RTL8A, HTRA1, ACTA2, C1R, MXRA8, KANK2, SRPX, LAMB2, C3, LOXL2, CRABP2, SLC12A4, LYPLA1, TPSAB1, INHBA, HIGD1A, C1QB, MYH11, TGFB1, ALOX5AP, PALM, HEYL, EFS, KIF26B, CDH5, CCDC8, CFH, OLFML3, DPYSL3, PHLDA3, RASL12, SLC22A17
